Paper: PMC8327881
Gene lists read by software from the paper's tables and supplementary files (Rummagene). Names were converted to human gene symbols, whatever the organism studied; row order is not kept.

Column: MCS006064Liu.nxml--Gene
Caption: details of interpretation and a new hotspot missense mutation in NRAS (Q61K, 0.4% cfDNA) (**Table 2**)  Genomic changes detected in cfDNA after relapse during lorlatinib therapyALKPIK3CANRASCDK4FGFR1
Genes (5): ALK, CDK4, FGFR1, NRAS, PIK3CA
